Paper: PMC3125070
Source: Rummagene, which extracts columns of genes from supplementary tables. Genes are given as human symbols even where the study used another organism, and not in the table's order.

Column: v1.xml--Locus
Genes (31): BDP1, CCDC50, CLDN14, COCH, COL11A2, DIAPH1, ESPN, EYA4, GJB2, GRHL2, GSDME, MYH14, MYH9, MYO15A, MYO1A, MYO3A, MYO6, MYO7A, OTOA, OTOF, PCDH15, POU3F4, POU4F3, SLC26A4, SLC26A5, STRC, TECTA, TMC1, TRIOBP, USH1C, WHRN

Column: v1.xml--Genes
Genes (35): ACTG1, CCDC50, CDH23, CLDN14, COCH, COL11A2, CRYM, DIAPH1, DSPP, ESPN, EYA4, GRHL2, GSDME, MYH14, MYH9, MYO15A, MYO1A, MYO3A, MYO6, MYO7A, OTOA, OTOF, PCDH15, POU3F4, POU4F3, SLC26A4, STRC, TECTA, TMC1, TMIE, TMPRSS3, TRIOBP, USH1C, WFS1, WHRN

Column: v1.xml--Test_Available
Genes (9): COCH, COL11A2, DSPP, EYA4, MYH9, OTOF, SLC26A4, TECTA, WFS1

Column: v1.xml--TestAvailable
Genes (17): COCH, EGR2, ERCC6, ERCC8, GATA3, LITAF, MPZ, MT-ATP6, MYH9, NDP, NEFL, PMP22, SLC26A4, TCOF1, TK2, USH2A, WFS1
